Source: Rummagene, which extracts columns of genes from supplementary tables. Genes are given as human symbols even where the study used another organism, and not in the table's order.

Genes (27): ABCC9 ACTC1 ACTN2 ANKRD1 BAG3 DES DMD DSC2 DSG2 DSP EMD FLNC JUP LAMP2 LDB3 LMNA MYBPC3 MYH7 PKP2 RBM20 RYR2 SCN5A TNNI3 TNNT2 TPM1 TTN VCL
Column: abc-113-02-0274.nxml--Gene
Caption: genes related to sarcomere proteins, cytoskeleton, intercellular connections, the cell membrane, and ion channels (**Table 1**)  Main genes associated with dilated cardiomyopathySarcomereTTNTNNT2TNNI3TPM1MYH7MYBPC3BAG3ACTC1CytoskeletonACTN2FLNCLDB3ANKRD1VCLJUPDMDDESCell MembraneLMNAEMDIon ChannelsSCN5AABCC9DesmosomeDSC2DSG2DSPPKP2LysosomeLAMP2SarcoplasmicReticulumPNLRYR2RBM20

Paper: PMC6777894
